Paper: PMC3297615
Source: Rummagene, which extracts columns of genes from supplementary tables. Genes are given as human symbols even where the study used another organism, and not in the table's order.

Column: pone.0032927.s007.xls-Blad1-Supplementary_Table_S2_Primary_antibodies_used_for_immunohistochemistry; pone.0032927.s006.xls-Blad1-Supplementary_Table_S1_PCR_primer_sequences_used_for_RNA_probe_generation
Caption: using an Autostainer 480 instrument (Lab Vision). Tissue sections were incubated with primary antibodies (**Table S2**)  Primary antibodies used for immunohistochemistry. (XLS)  Click here for additional data file
Genes (17): VIL1 PTPRC KRT17 MIXL1 FAM174B EZH2 CHGA MKI67 JUP PECAM1 GAD1 BRD1 LYN ZNF473 PDE6A SATB2 JAK3
